Gene lists read by software from the paper's tables and supplementary files (Rummagene). Names were converted to human gene symbols, whatever the organism studied; row order is not kept.

Genes (28): CCR7 CD14 CD19 CD27 CD274 CD38 CD4 CD68 CD8A CTLA4 CX3CR1 CXCR5 ENTPD1 EOMES ICOS IL10 IL17A IL2 IL22 IL6 IL7R ITGAE KLRB1 NCAM1 PTPRC SGK1 TIGIT TOX
Column: mmc4.xlsx-Sheet1-Target
Caption: using the Maxpar X8 antibody labeling kit. Mass cytometry antibodies used are shown in **Table S3**  Table S3. Suspension-mode mass cytometry antibody panel, related to STAR Methods

Genes (24): ACE2 CD163 CD274 CD33 CD34 CD38 CD4 CD68 CD69 ENTPD1 FUT4 GFAP HAVCR2 IRF8 ITGAE MSR1 NCAM1 P2RY12 PROKR2 PTPRC TBX21 TIGIT TMEM119 TOX
Column: mmc3.xlsx-Tabelle1-Target
Caption: as brain-specific cell populations and stained in 25 COVID-19 patients and 5 control patients (**Table S2**)  Table S2. IMC brain adaptive and innate immune system panel, related to STAR Methods

Paper: PMC8188302
